Paper: PMC9149022
Source: Rummagene, which extracts columns of genes from supplementary tables. Genes are given as human symbols even where the study used another organism, and not in the table's order.

Column: main.nxml--Affiliation
Caption: 2020 to identify the opportunities and barriers to MR-Linac implementation in 7 US hospitals (**Table 1**)  Overview of roles and affiliations of respondentsAMC1AMC2AMC3AMC4AMC5MC1MC2Manufacturing company
Genes (6): ERGIC1, LGI4, MC5R, SCYL2, SYNE1, TOR1A
